Gene lists read by software from the paper's tables and supplementary files (Rummagene). Names were converted to human gene symbols, whatever the organism studied; row order is not kept.

Genes (7): EME1 XPA ATR RPA1 XRCC5 MSH6 MPG
Column: FEBS-293-6640-s002.xlsx-Sheet1-Gene

Paper: PMC13780267
